Paper: PMC6155266
Source: Rummagene, which extracts columns of genes from supplementary tables. Genes are given as human symbols even where the study used another organism, and not in the table's order.

Column: molecules-22-00417.nxml--Gene_Target
Caption: metastasis by targeting MAP2K4 [240]. All the discoveries here are illustrated and summarized in **Table 4**  Latest discovered cancer related tumor suppressors miRs in osteosarcomaJagged1FOXP4TCF7ACLYRUNX2 TGFαAEG-1AMOTSurvivinRab27BSRRBcl-2PDCD4ROCK1E2F3OPNc-FOSRho GTPasesSPHK1 B7-H3AKT/ERK signaling pathwayEct2MAP2K4
Genes (14): ACLY AMOT BCL2 E2F3 FOXP4 MAP2K4 MTDH PDCD4 ROCK1 RUNX2 SPHK1 SPP1 SRR TCF7
